Paper: PMC6905041
Source: Rummagene, which extracts columns of genes from supplementary tables. Genes are given as human symbols even where the study used another organism, and not in the table's order.

Column: 12865_2019_330_MOESM4_ESM.doc-0-Cytokine_pg_ml
Caption: ApoE−/− mice that received ILC2s had increased IgM expression levels from B1 cells (Fig. **4**)  Additional file 4. Plasma cytokine levels of apoE−/− mice that received ILC2s. Plasma cytokine levels of apoE−/− mice that received serial ILC2 transfers or equal volume of PBS as control. Data are presented as Mean ± Standard Deviation, Mann-Whitney U test. IL, interleukin; GM-CSF, granulocyte-macrophage colony-stimulating factor; IFNγ, interferon gamma
Genes (8): IL10, IL13, IL17A, IL2, IL4, IL5, IL6, IL9

Column: 12865_2019_330_MOESM3_ESM.doc-0-Cytokine_pg_ml
Caption: were observed for the group of mice that received ILC2s (Mean ± St Dev, 169.**3**)  Additional file 3. Cytokine secretion levels of splenocytes from apoE−/− mice that received ILC2s. Single-cell suspensions of splenocytes extracted from apoE−/− mice that received serial transfers of ILC2s or PBS as control were stimulated in vitro in the presence of PMA and Ionomycin for 24 h. Cytokine levels were assessed in the supernatants of the cultured cells. Data are presented as Mean ± Standard Deviation, Mann-Whitney U test. IL, interleukin; GM-CSF, granulocyte-macrophage colony-stimulating factor; IFNγ, interferon gamma
Genes (7): IL10, IL13, IL17A, IL2, IL4, IL6, IL9

Column: 12865_2019_330_MOESM2_ESM.doc-0-Cytokine_pg_ml
Caption: 4 intraperitoneal (i.p.) transfers of FACS-sorted (Additional file 1 a) and in vitro expanded ILC**2**  Additional file 2. Cytokine secretion levels of peritoneal cells from apoE−/− mice that received ILC2s. Peritoneal cells obtained from apoE−/− mice that received serial transfers of ILC2s or PBS as control were stimulated in vitro in the presence of PMA and Ionomycin for 24 h. Cytokine levels were assessed in the supernatants of the cultured cells. Data are presented as Mean ± Standard Deviation, Mann-Whitney U test. IL, interleukin; IFNγ, interferon gamma
Genes (5): IL10, IL13, IL5, IL6, IL9
